Paper: PMC4691106
Source: Rummagene, which extracts columns of genes from supplementary tables. Genes are given as human symbols even where the study used another organism, and not in the table's order.

Column: ijms-16-26162.nxml--Group; ijms-16-26162.nxml--Test_Group
Caption: The final formulations listed in **Table 2**  Summary of the study groups and the correspondent administered redaporfin i.v. formulationsG0 (Control)G1G2G3G4G5G6
Genes (5): BAG6, C6orf47, CLIC1, GPANK1, PRB3
